Source: Rummagene, which extracts columns of genes from supplementary tables. Genes are given as human symbols even where the study used another organism, and not in the table's order.

Genes (103): PAGE4, HOXA6, CARTPT, NKX2-3, WNT7B, CFAP276, TH, GRID2, PAX3, TREH, NR5A1, LCN15, IL23R, PDYN, MAP3K15, HOXA13, PHOX2B, HPSE2, GSTA1, TMEM92, CDH12, AQP2, CHRDL2, CLRN1, SLC46A2, DMRT3, SIM1, ZNF280A, AMHR2, NR2E1, GAL3ST3, MC2R, NXPH1, DLL3, HSD3B2, CCDC198, CELA1, ASTN1, MYBPH, SLC5A1, POU2AF2, SULT1E1, TAFA4, TBX20, DNASE1L3, ANXA13, CRYGD, GRB7, ASB5, CYP17A1, ADGB, NOX3, SOX21, KRT31, SULT2A1, GJA3, PITX2, DLK1, KLHL4, MRAP, FAM3B, CPN2, TJP3, GJB6, STAR, CYP11A1, GSTA3, HOXC8, KCNJ13, UPK1B, HOXB8, SRARP, RXFP1, VSTM2A, SIGLEC6, ISL2, LRRC38, ADGRV1, NR0B1, BBOX1, CHST4, CYP11B1, SLC47A1, SMR3B, CYP21A2, OLIG1, RXFP2, TNNT1, FAM3D, FRMPD2, SMPX, EVX1, HOXA7, KLK15, ODAM, CYP11B2, SLC6A2, TRPV5, NPFFR2, PLCH1, FABP7, CBLN4, CIMIP2B
Column: 41598_2021_81773_MOESM3_ESM.xlsx-b-Adrenal_Gland
Caption: To test the stability of SHAP values, we identified the top 10**3**  Supplementary Information 3

Genes (103): MYOC, KCNH5, POU6F2, SLC36A2, NGB, CYP2C19, TCN1, TSHB, DCD, PPP1R3A, NR1H4, MEOX1, SCEL, TPSG1, HSD17B2, TTR, AMHR2, GPR158, B4GALNT2, UPK1B, LOC102724197, RPH3A, RAET1L, BEX1, ACTL8, HOXA4, TNFSF11, BPIFB2, SPAG6, TCF21, PRG3, ADH4, CARTPT, PADI3, CLPS, ROS1, CTXN3, SLC24A2, PTX4, HOXB3, GPR15, C4BPB, TAS2R13, AGXT, SLC17A6, IDO2, SOAT2, IRX3, SULT1E1, PRL, SELP, CDH2, LGALS7B, DRGX, RORB, OR3A1, OTX2, TBR1, SPRR3, GHRH, IL22RA1, KCNV1, MYH11, HSF5, IL4, PPDPFL, ATP12A, FRMD7, CPZ, NPBWR2, UCN3, SYT4, OLFM3, PNLIP, ZNF365, MAGEA6, CDH18, HOXA11, ALPP, EDAR, HOXD10, ELAVL4, SERPINB3, ADGRG4, OVCH2, APOC3, LAMB4, GABRG2, CWH43, OR3A2, CRISP3, MCHR2, CRP, DNAJC5B, ITLN2, VSNL1, RHO, SFTPA1, MAGEA8, SNAP25, PLCZ1, AGR2, FSTL4
Column: 41598_2021_81773_MOESM3_ESM.xlsx-b-Brain_FCB
Caption: To test the stability of SHAP values, we identified the top 10**3**  Supplementary Information 3

Genes (103): SAA1, GAGE10, FCAR, SULT1E1, VSIG1, MEIOB, WNT7A, HCAR1, TMEM229A, EMX1, CLDN8, GPR141, SAA2, CACNA1I, LHFPL1, NPFFR2, NPY2R, MMD2, TBX5, EDN2, WNT1, PAPPA2, ELAVL3, ENTPD8, SLC26A3, FOLR3, C22orf31, HOXA5, HOXA6, DEFB132, BPIFB2, CAMK1G, THBS4, C10orf67, CTNNA2, IL5RA, RSPO2, SPINK2, LHX9, TAF7L, NMRK2, BRINP3, SERPINA12, FFAR1, CLEC5A, RXFP1, ITLN2, SLC6A11, TMEM151A, SAA4, PROKR1, FOXA1, ACTL6B, KCNJ4, CPNE6, MYRFL, SNCB, VWA5B1, IBSP, HOXB8, WT1, FNDC9, CLDN16, DMBX1, PLPP4, CAPN6, GJA3, FABP4, IRS4, NPHS1, ZIC3, LBX1, FXYD7, EDAR, MYLK2, PITX2, SLITRK2, FGF20, KRT6A, SHOX2, TCERG1L, RNASE2, HOXC8, GSC, AMER2, XAGE3, HOXC9, NKX2-3, GJB6, GLYAT, ANKRD30A, CNGA3, TNN, HAPLN1, C1orf141, SLC22A7, KERA, IGFL2, HOXB6, TAC3, POU2AF2, LHX2, NOTUM
Column: 41598_2021_81773_MOESM3_ESM.xlsx-b-Breast
Caption: To test the stability of SHAP values, we identified the top 10**3**  Supplementary Information 3

Genes (101): FOXD1, APOBEC1, CRHR1, FABP1, RS1, SLC17A4, FOXA3, FCRL5, NLRP7, KRT24, DNAJC5G, SERPINA6, LYPD8, UGT3A1, CTRB1, CDX1, AADACL2, AQP8, H1-7, FABP2, VIL1, CACNG1, GCNT3, HAO2, PLA2G12B, MS4A12, GREM1, FNDC8, SOX21, BPIFB2, MUC7, IL23R, FEZF1, HBQ1, CALML5, GPR152, A1CF, CA1, H4C11, NXPE2, CELA2B, MEIOSIN, BMP5, MMP10, CLPS, KRT78, PIGR, EPS8L3, MAG, SOX3, HNF4A, VSTM2A, NTSR2, UGT2B17, COL6A5, PAX3, MISP, JCHAIN, TRPA1, MZB1, HMGCS2, UGT1A8, PLEKHD1, SLC25A2, SPINK4, CA2, KERA, WNT9B, OLFM4, ABCB11, DDC, IRS4, CEACAM6, CYP2B6, GPR15LG, CSAG1, CLCA4, LRRC31, PHGR1, OR51E2, GPR52, TMIGD1, CEACAM7, CLCA1, HOXA13, LGALS4, PROKR2, GATD3, B4GALNT2, URAD, CHIA, NXPE4, NPY4R, IBSP, KRT83, NXPE1, FOXA1, FNDC7, SLC26A3, SYCN, TRIM15
Column: 41598_2021_81773_MOESM3_ESM.xlsx-b-Colon_Tra
Caption: To test the stability of SHAP values, we identified the top 10**3**  Supplementary Information 3

Genes (102): SLC7A10, PCDH8, IL36A, PVALB, DYNAP, IL1RN, KRT13, TRPA1, DLX2, NKX6-1, SHOX2, RTKN2, PLPPR5, DMRT3, SPRR2A, MUC21, ANXA8, EN1, BIRC7, ASIP, SIM2, KRT6A, CEACAM6, MPP4, SERPINB13, KLRG2, HOXD13, BCAN, XDH, SCGN, HOXA11, TLX1, KRT4, CDH16, KRT6C, PGC, GRM4, HAND1, CCN6, CSMD3, TRPM5, ADH7, PWWP3B, ESRRB, KRT6B, UGT1A10, B3GNT6, LHX8, SPRR3, GLRA2, OTOP3, PAX3, FOXN4, NKAIN4, KLK13, TFAP2B, SEL1L2, CCL11, WNT8B, RBP4, SPRR1B, GRM7, IRS4, KLK3, PKP1, LY6D, WT1, DMRTA2, PAX9, A2ML1, CRYBG2, CCDC190, COL11A1, KRT16, PGLYRP3, NR0B1, CAPN14, MMP3, TGM3, CNTNAP4, BEST2, NTSR2, ERICH3, SPRR2B, HOXA3, DSG3, PITX1, PGLYRP4, NPY2R, UGT1A7, KRT24, TBX5, KCNA1, HOXA13, ZNF648, PPP1R3A, CALML3, CCKBR, SIM1, SPINK2, ASCL1, SIX3
Column: 41598_2021_81773_MOESM3_ESM.xlsx-b-Esophagus_Muc
Caption: To test the stability of SHAP values, we identified the top 10**3**  Supplementary Information 3

Genes (102): MMP3, FRMD7, CPLX3, UROC1, HNF4G, TMT1B, GAD1, GRK7, MB, PDYN, ANKRD1, BCO1, SOX21, SLC15A1, VWDE, DDX4, CCKBR, ILDR1, RASAL1, KCNJ3, CRIPTO, KCNK2, SVOPL, LIPJ, NKX2-5, RD3L, PRR32, GUCA1A, FUT9, LHX2, PLPPR1, PRKG2, NPPA, CNTNAP4, CHRNE, INSM1, GJB1, SLC6A5, GHRH, ATP1B4, GRM4, TOX3, SIM1, PVALB, MYL4, SLN, STON1-GTF2A1L, CMYA5, SHD, MYLK3, NMRK2, HOXA9, OR10P1, VSTM2A, POPDC2, DIRAS2, TBX20, PLPPR5, B4GALNT2, RHOXF1, HHLA2, SBK2, MYPN, NR0B1, DRC1, CSAG1, LMAN1L, BMP10, RXFP1, SACK1B, FAM216B, NPPB, NKX6-2, LHFPL4, CYP1A2, CRABP1, PRSS12, TBX5, VGLL2, PIK3C2G, DHRS7C, FBXO40, SLC24A2, GJD2, MAGEC3, RFX4, SBK3, CBLN4, NR2E1, FRMPD2, CPLX2, LRRC10, SLC6A15, SOX3, HCN1, MYL7, KCNG2, MYH6, FXYD4, SPOCK3, MYBPHL, TNNT2
Column: 41598_2021_81773_MOESM3_ESM.xlsx-b-Heart_AA
Caption: To test the stability of SHAP values, we identified the top 10**3**  Supplementary Information 3

Genes (101): NYAP2, IRX6, GPRC5D, MISP, CDH3, GJA3, TECRL, SYNPR, ASIC4, NTS, IGLON5, TNNI3, CTNNA2, ALK, VWDE, WIF1, BMP5, PPP1R3A, FMN2, XIRP2, AQP8, SCT, ANKRD45, ENTPD8, BCL2L10, HOXC5, LRRC10, OCM, GUCA1C, ABRA, HOXC11, HOXC4, ANKRD2, GABRA4, DMRT3, GRP, HSPB3, FAM184B, SLC30A2, HKDC1, ANKRD1, PNPLA3, PRKG2, CFAP61, SPOCD1, NPY, ASB15, IGFBPL1, ACTA1, CPZ, TNNC1, EVX1, FADS6, MYO3B, USH1G, LPL, LMOD2, CNTN6, ACTC1, SST, TTPA, SPINK2, TNNT2, MYL3, MYL2, PRKCG, MYH7, KCNK4, NKX3-2, HOXA2, XIRP1, DLX2, SHD, CCK, HOXA4, P2RX2, CLUL1, RPL3L, MMD2, ST8SIA2, ASB10, SMYD1, IRX4, SYT10, TBX20, P2RX3, GLRA3, AGBL4, HCN1, SLC27A2, KCNN1, GATA4, SNCB, CSRP3, SLITRK3, NPAP1, HAND1, SHH, PCSK1N, REN, TPTE2
Column: 41598_2021_81773_MOESM3_ESM.xlsx-b-Heart_LV
Caption: To test the stability of SHAP values, we identified the top 10**3**  Supplementary Information 3

Genes (102): GLYATL1, HOXC10, HRG, PAX2, HOXC11, TRIM15, TFAP2B, MMP7, CLDN19, PAX8, HOXA13, POU3F3, SLC22A8, CCDC198, SLC22A6, KCNJ16, ACSM2B, ZP1, KIR2DL1, CLCNKA, NPHS1, EMX2, PLA2G5, ATP6V1G3, CDH16, HNF4A, SULT1C2, SLC22A11, AQP6, WT1, FXYD4, CYP2B6, TMEM174, REN, DCLK3, GLYAT, SLC9A4, ATP6V0A4, ADGRF1, DMRT3, KCNJ1, KNG1, SMIM24, HOXC8, AQP2, NPHS2, FRMD7, WDR72, CYP24A1, HNF1A, SLC17A1, SLC17A3, CASR, SLC3A1, HAO2, HOXD11, FXYD2, CYP2A7, UMOD, TMEM72, PCK1, FOXI1, NAT8, TMEM52B, MIOX, OGDHL, UGT2A3, EMX1, ATP6V0D2, DCAF12L1, UGT2B7, SLC34A1, CLDN14, SLC22A12, B4GALNT2, TMEM213, PKHD1, SLC36A2, MCCD1, GDA, POU3F4, SLC28A1, SLC13A1, HOXB9, SLC4A9, SLC12A3, NR1H4, CLDN2, SLC22A7, ANKS4B, SIM1, BSND, RHBG, TMEM207, UGT3A1, TBX5, CLNK, CALB1, ACSM2A, SLC12A1, CLDN16, SLC22A2
Column: 41598_2021_81773_MOESM3_ESM.xlsx-b-Kidney_Cor
Caption: To test the stability of SHAP values, we identified the top 10**3**  Supplementary Information 3

Genes (102): SULT2A1, C8A, PAH, C4BPA, PHF21B, UGT2B4, ACMSD, NPFFR2, HNF1A, HAO1, APOF, ADGRG7, F13B, ITIH2, KCNA1, UGT2B15, SERPINC1, KCNK2, APOH, F5, TFAP2B, FGB, SLCO1B1, TCEAL5, HP, CYP2C19, FGA, LBP, C8B, CFHR3, CREB3L3, XDH, SLC6A15, ITIH3, OTC, RBP4, MAT1A, SLC22A7, CYP2B6, AKR1D1, ATP6V1B1, ANGPTL3, F9, ADCY2, AFM, LPA, APOA5, UGT2B7, IDO2, SP9, HRG, SERPINA7, NKX6-1, HPX, UGT2B10, F2, INS-IGF2, SPAG6, HNF4A, NR0B2, DLX5, TF, IRX5, SIX3, ACSM2B, FGG, ORM1, CRP, CPB2, HPD, ADH1A, FGF10, OIT3, ORM2, LECT2, APOA2, ASGR1, HSD17B6, ITIH1, SPP2, ALB, MBL2, FETUB, TM4SF5, CES5A, KNG1, C4B, SLC17A2, GRM4, IGFBP1, SERTM1, PIANP, PCDH11X, TRIM15, CFHR2, GC, CYP2C9, AHSG, TTR, EGF, C9, CYP8B1
Column: 41598_2021_81773_MOESM3_ESM.xlsx-b-Liver
Caption: To test the stability of SHAP values, we identified the top 10**3**  Supplementary Information 3

Genes (101): NETO1, NKX2-1, FOXA1, EGFL6, LRRTM3, COL6A5, ZIC4, NAPSA, GGTLC1, LDLRAD1, SCGN, ALPP, CPB2, C8B, DIPK1C, SFTPB, SDR16C5, RASGEF1C, ELF5, DLX2, AGR3, TFAP2B, NR0B1, DLX1, SEC14L3, GKN2, UGT2B4, COL6A6, CARTPT, FAM216B, WNT3A, SLC6A4, PRLHR, SCEL, ROS1, CYP2F1, SNTN, ITLN2, PROKR1, MS4A15, TBX4, PAX6, TBX5, SCGB3A2, HOXD11, FOXA2, ALLC, NKAIN1, OR2L13, LBX1, ASIP, SALL1, JCHAIN, CHIA, ALPG, LAMP3, SFTPC, OR51E1, GRHL2, TLX1, CXCL17, CTSE, SCGB3A1, HCN1, CLVS2, TEKT1, RP1, RSPO2, NKX3-2, STOML3, VGLL1, C1orf116, RTKN2, CEACAM6, NDNF, SST, AQP4, LGI1, STXBP5L, SCGB1A1, CIMIP1, IRX1, HAND2, ITGB6, GPRIN2, EVX2, SFTPA2, TRIM71, HEPACAM, C4BPA, HOXB13, BMP5, SLC34A2, PROK1, TTR, SFTPA1, WNT6, C10orf90, HOXD13, SFTPD, FOLR1
Column: 41598_2021_81773_MOESM3_ESM.xlsx-b-Lung
Caption: To test the stability of SHAP values, we identified the top 10**3**  Supplementary Information 3

Genes (102): HOXA2, FDCSP, CUX2, ODAM, LHX8, BAAT, TMEM213, KIRREL2, SEC14L4, DAO, IL19, LYZ, TCN1, GALR3, PRR4, HMGB4, NKX2-2, SLPI, TMPRSS11E, EIF1AY, GABRG1, BSND, FAM3D, MUC16, SEL1L2, ANXA13, NPTX1, CALML5, DAW1, TLX1, LRRC31, PIGR, STATH, HOXB6, TFCP2L1, BPIFB1, LRTM2, LRRC26, NXPE2, SIX1, BPIFA1, NKX2-3, PRR27, GCNT3, CLNK, UPK1A, HOXA6, GRP, CBLN2, FOXI1, TEKT1, LPO, PCDH11X, CSN3, FGF8, HOXA1, DMBT1, AHSG, SIM1, LTF, ATCAY, PROK1, GRIK1, SLC9C2, ELF5, EGR4, GPRC6A, CRISP3, DPYS, PITX1, SMR3B, MUC7, CSN2, BPIFB2, HOXA7, HOXA9, ACSM2A, MUC5B, AMTN, ZG16B, NEURL3, HAND1, HOXA3, MYT1, SLC13A2, HCN4, GRM8, HOXB1, PAX9, SLC5A5, HOXA5, C6orf58, TRPM5, GLP2R, GDF6, AMER2, ASCL3, SMR3A, TULP2, PIP, RFPL2, RSPO2
Column: 41598_2021_81773_MOESM3_ESM.xlsx-b-Minor_Salivary_Gland
Caption: To test the stability of SHAP values, we identified the top 10**3**  Supplementary Information 3

Genes (102): MGAT4C, PPP1R27, DDN, NRG3, TRIM72, RPL3L, ASB10, MRLN, TNNT3, TNNT1, PYGM, ART1, ATP10B, KLHDC7B, OBSCN, TNNC2, SULT1E1, KCNA7, AMPD1, ENO3, C11orf87, MYL2, RYR1, SMTNL1, SPP1, RNASE2, ACBD7, SIGLEC9, HCN4, XIRP1, HOXC9, MYH2, CACNA1S, PITX2, ACTN3, C1QL1, TNNC1, MYBPC2, CKM, PPP1R3A, IL5RA, SLN, KLHL41, MYH1, TNNI2, IRS4, MYF5, HOXC8, CA3, MYF6, IGFN1, DUSP29, SIX1, MYOD1, AGBL1, RTKN2, VGLL2, HEPACAM2, XIRP2, TMEM38A, MYL1, CHRND, SYTL5, KLHL40, NMRK2, EN1, APOBEC2, ATP2A1, CMYA5, HJV, WNT7B, MYBPC1, FBP2, HOXC10, ABRA, MYOZ1, HAPLN1, JSRP1, MYL11, LGI3, SLC36A2, MYLK2, STAC3, KCNG1, CACNG6, FHL3, LMOD3, MYOG, UGT3A1, NEB, MAL2, CHRNG, LRRC30, ERVMER34-1, PCP2, HOXC11, NKAIN4, KLK8, LINGO2, KLHL38, PNMA5, ATP1B4
Column: 41598_2021_81773_MOESM3_ESM.xlsx-b-Muscle
Caption: To test the stability of SHAP values, we identified the top 10**3**  Supplementary Information 3

Genes (100): HDC, NETO1, CNGB1, AKNAD1, PROK1, CASR, WFIKKN2, CACNG6, OPN4, NKX6-2, CRYGD, GUCA1A, CARTPT, HS3ST3A1, FOXD4L1, AMHR2, STAR, ADRB3, PLPPR1, SPRR2F, DCAF12L1, HCN4, ARX, HOXB8, DRC1, RHBG, ULBP2, LHFPL4, ABCB11, NEUROD1, SAA4, CPZ, KCP, RBP1, CHGA, CCK, C4BPB, XDH, EPHA10, HTR2C, SLC6A20, SIGLEC11, UPK1B, USH1C, CD22, ECEL1, SIM1, CA6, KDM5D, KRT32, DLK1, ITPRID1, LHX9, GATA4, KCNH5, DYNLT5, IRS4, DIRAS2, ARSF, DAO, NR5A1, REN, EN1, ISL1, NRK, TCF23, GABRA3, WT1, TNR, SLC7A10, RFX4, SGCZ, IRX1, SYT5, NXPH2, ZFY, USP9Y, AIRE, CLEC4M, GJD2, NR2E1, KLHDC8A, MAG, NWD2, KREMEN2, CLVS2, COMP, CIMIP2C, PWWP3B, GABBR2, CNGA3, FOXH1, MYH13, FOXL2NB, ASIC2, FOXL2, NR1H4, DCAF8L2, TMEM52B, GSTA1
Column: 41598_2021_81773_MOESM3_ESM.xlsx-b-Ovary
Caption: To test the stability of SHAP values, we identified the top 10**3**  Supplementary Information 3

Genes (103): UGT2A3, SLC39A5, PRSS3, CUZD1, SCTR, GUCA1C, FGL1, SYCN, CLPS, CPB1, PTF1A, AQP8, SST, PDX1, REG4, PRAP1, REG3A, TAFA4, AQP12B, GCG, TEX11, NPHS1, SLC30A8, CTRC, GATM, CLPSL2, AMY1C, MMP7, SERPINI2, FOXA2, CPA2, BHLHA15, PNLIPRP1, SLC17A4, CPA1, CELA2A, PLA2G1B, PRSS1, ISL1, CTRB2, GRPR, TPSG1, CRYM, PDIA2, UMOD, MYL3, ADAM7, PRSS2, IAPP, PPY, HTR2A, CEL, LCN15, AMY2B, MAT1A, SULT1A3, EPHA8, KIRREL2, H2BC11, SPINK1, ONECUT1, SOX11, KLK1, SERPINA6, DCAF12L2, HOXA13, CELA2B, F11, CDHR4, TTR, CTRL, ERP27, CTRB1, PKHD1, INS, AFM, CFC1, CELA3A, ZIC1, AMY2A, RSPO2, PNLIP, SERPINA4, DLX5, REG3G, HOXB13, SFRP5, LRP2, ANXA10, REG1A, SMPX, SLC22A25, VIL1, CELA3B, MYLK2, RBPJL, SLC30A2, G6PC2, CCDC198, ALB, DPEP1, GP2, REG1B
Column: 41598_2021_81773_MOESM3_ESM.xlsx-b-Pancreas
Caption: To test the stability of SHAP values, we identified the top 10**3**  Supplementary Information 3

Genes (103): KLK3, LRRC26, CUX2, NWD2, EVX2, ABCG8, PNPLA5, HOXD10, STEAP2, RGS8, POTEH, TBX4, TGM4, GRHL2, C3orf49, LRRC38, PRAC2, NKX6-1, ATP13A4, TRPM8, GRID2, SCGB1A1, GABRA4, SLC6A19, HOXD12, POU3F4, PROK1, HOXB13, TBL1Y, CPLX3, CYP4F8, SP8, CHRNA2, CLDN8, LMAN1L, PAGE4, HOXA9, TNFSF15, CCKAR, CCDC60, REG4, KLK4, SACK1B, OPN4, PSCA, CST1, NYAP2, HOXA10, SIX3, SEMG2, POU3F3, SMIM31, ANO7, MOGAT1, HOXD11, SOX11, SCGB2A1, GLB1L3, CCK, TMPRSS2, SOX14, RLN1, CLVS2, TRIM55, NEFH, NXPH1, KLK2, ISL1, CLEC3A, SPOCK3, CPA6, SERPINB11, CER1, UPK3A, WNK4, DCX, MSMB, LECT2, PRAC1, CHRM1, TRPC5, CFC1, HRK, SEMG1, NR2E1, ZFY, TFF1, NPY, DEFB132, CWH43, ACP3, HOXD13, PAX9, HOXA13, SRD5A2, KCNV1, FOXA1, NKX3-1, P2RX2, EVX1, ACTL6B, CDX2, MMP27
Column: 41598_2021_81773_MOESM3_ESM.xlsx-b-Prostate
Caption: To test the stability of SHAP values, we identified the top 10**3**  Supplementary Information 3

Genes (101): HTR1B, IGF2BP1, LRRC3B, KRT5, SLC22A14, HOXB13, MMP10, GSTA3, KIRREL2, SH2D6, TRAPPC3L, SACK1A, KCNJ13, SP9, SYT8, RSPO2, SOST, FGF20, HTR2C, GNRHR, CDX4, ACTL6B, PAGE4, MEP1A, SLC6A2, HHLA2, PKD2L2, ASB5, SOAT2, OTOF, SLC5A7, CA10, LGALS7B, STMN4, DLX1, SOX30, OXT, MYF6, MAGEA10, GYS2, KRT1, NEFM, ZIC3, HPCAL4, CIB4, CARD18, WDR49, TRPM8, DPYS, RALYL, PSAPL1, GPR88, POTEI, IQANK1, ZFP57, NEU2, LRRTM3, CREG2, BEND4, MYT1L, SIX1, UGT1A10, ASCL1, DDC, SHOX, NPHS1, CASP14, ARPP21, POU6F2, EPS8L3, KCTD8, MMP3, IL22RA2, TBX4, TCF21, KCNH7, KRT77, SCN1A, TMPRSS11B, GSTA1, PAX3, BARHL2, ADGRF4, SFTPA1, ATP12A, CHP2, SALL1, HTRA4, SEZ6, CFHR3, RXFP1, IL20RB, OR51E2, XCL2, KLHDC7A, USH1C, CSN1S1, POU2F3, NTN3, KCNK2, COL6A5
Column: 41598_2021_81773_MOESM3_ESM.xlsx-b-Skin_NSES
Caption: To test the stability of SHAP values, we identified the top 10**3**  Supplementary Information 3

Genes (102): SLC6A19, SPINK13, ZNF648, NBPF6, SLC28A1, TM4SF20, ITLN2, G6PC1, GNAT3, GSTA2, NTS, CLDN2, MUC17, MUC15, HOXD11, ALDOB, GCG, SULT1C3, DEFA6, DEFA5, SLC4A1, FAM163B, APOC3, SULT1E1, NKX2-3, SI, CCL25, HOXC8, SPINK4, C11orf86, AGR3, POU3F4, SLC13A1, REG4, CYP2C18, SLC24A2, APOA4, SLC10A2, CEACAM18, RETNLB, CGA, MOGAT3, MUC13, CHRNA4, UGT1A6, RBP2, DAO, DLX5, CCKAR, SULT2A1, GSC, ALPI, GRAPL, ISX, REG1A, DPEP1, HOXD10, SLC9A4, SERPINA7, FABP6, MYRFL, SLC7A9, CDH9, CCKBR, GSDMC, ATP13A5, AQP8, DHRS2, CWH43, ENPEP, CEACAM20, MEP1B, SLC2A2, OLFM4, TMIGD1, SFTPA2, KCNJ13, REG3A, KLK7, REG1B, APOA1, GHRHR, SIX3, DMBT1, EPS8L3, CREB3L3, SLC5A12, NLRP6, AGXT2, IRX1, ADAMDEC1, TFAP2B, SLC6A20, ADGRG7, EVX1, ABCA12, DEFA3, FABP2, FAM216B, NBPF4, FAM3B, MS4A10
Column: 41598_2021_81773_MOESM3_ESM.xlsx-b-Small_Intestine
Caption: To test the stability of SHAP values, we identified the top 10**3**  Supplementary Information 3

Genes (99): GPR39, FOXF2, NKX2-3, CNR2, DNAJC5G, GDPD2, ITPRID1, CAMKV, SELE, HCAR3, OR5AK2, FOXI2, AGMO, TCF23, CXCL13, NIBAN3, SLC6A2, CR2, GZMA, ERICH2, GRM7, TYRP1, TLX1, ATP13A5, NOX5, PRLHR, PAX3, SYNPR, CA3, CXCR5, DLX2, CNTN5, SPIC, EFNA2, SEMA3D, TCL1B, CDH10, LMAN1L, FCRL5, CKMT1A, EPHX4, SNTG1, PLPPR1, DYNAP, BDKRB1, KCNK2, CD79A, PF4V1, FABP7, KCNB2, VPREB3, RBFOX1, STAB2, VCAM1, SIM1, TEX11, NR5A1, CPN2, CER1, GPRIN2, SALL1, NKX2-5, EPHA8, ESYT3, FCRL4, GLRB, TTPA, BRINP3, TMEM151A, IKZF3, FCRLA, C5orf46, USH1C, CRABP1, WT1, VAX2, ELF5, TBX18, LRTM1, IL1RAPL2, DCDC2, GRK1, ZIC1, CNBD1, HCN4, RIIAD1, NUPR2, EVX1, NTSR2, CD5L, SCGN, NR0B2, MSI1, SLITRK3, APOD, CBLN4, DMRT3, NKX3-2, SIX3
Column: 41598_2021_81773_MOESM3_ESM.xlsx-b-Spleen
Caption: To test the stability of SHAP values, we identified the top 10**3**  Supplementary Information 3

Genes (99): GADL1, RASEF, CTSE, B3GNT6, DUOXA2, LIPF, B3GNT3, GKN2, UGT2B15, ZFP57, PDILT, SMIM24, SULT1C2, PSCA, DCAF12L1, GC, FBXO40, SLC5A5, ISL1, SLC26A9, AKR1B10, DLX3, HNF4A, PANX3, CAPN6, ORM2, CXCL17, KCNJ4, GKN1, BEST3, PGA5, TFAP2B, ATP4B, ADGRF1, PGA3, PGA4, ARPP21, SLC9A4, PITX1, RFLNA, MSMB, GAL3ST3, CCKBR, ANKRD18B, HOXA13, ISM2, MUC5AC, ADGRD2, TFF2, PRR35, TBX5, UBE2U, MYH1, ZIC4, FOXA3, FOXA2, HOXC10, TNIP3, TEKT1, LCN15, LGSN, NDST4, VSIG1, LDHAL6A, CLEC3A, CYP2C18, LGALS9B, SLC12A1, S100A7, PSAPL1, MMP1, MMP10, BARX1, TM4SF5, TMEM40, SLC22A14, FBP2, RPH3A, KRT20, S100P, PGC, FER1L6, PIK3C2G, UGT1A6, C7orf57, MUCL3, TFF1, MCIDAS, ARSF, TRPA1, OSTN, ADH7, LIPM, AGR2, MOG, SMIM11, CNTNAP4, PNLIP, ANXA10
Column: 41598_2021_81773_MOESM3_ESM.xlsx-b-Stomach
Caption: To test the stability of SHAP values, we identified the top 10**3**  Supplementary Information 3

Genes (100): UMODL1, LALBA, SPMIP9, SPANXN1, CT47B1, TSPY10, ADAD1, MAGEA9B, C10orf62, LYZL4, GARIN4, FMR1NB, LHX8, TRPC5OS, RBMY1F, IAPP, BOLL, RNF113B, TRIM42, MAGEA4, TAS2R1, SMC1B, CRISP2, TEX101, LELP1, TRIM49, PRND, H2BW1, DMRT1, CT45A5, CST9L, PRAMEF2, LYZL1, PDCL2, SYCP3, MAGEB1, SSX1, CETN1, DMRT3, POTEH, BANF2, HOXC11, FOXR2, ELAVL2, SPATA19, MAGEB5, BOD1L2, CTSV, MGAT4D, PRM2, USP26, C18orf63, MAGEC1, RBMY1E, OR4N4, FAM9A, SEPTIN14, PAGE1, TEX19, PASD1, GARIN3, FANCD2OS, TUBA3C, TBX22, TSBP1, NUTM2F, VSIG1, SPATA3, TRIM60, SCP2D1, PRDM13, UBE2U, FBXO47, COX7B2, DNAJC5B, ADAM2, OOSP2, FAM9B, LRRC9, PDILT, ADGB, TRIM43B, GGTLC1, SLC6A2, DCAF8L2, DEFB119, MAGEA6, PRR30, RHOXF2, SLC36A3, DPEP3, RBMY1A1, DMRTC2, TENT5D, KISS1R, CDC20B, PPP4R3C, CCDC42, CIB3, INSL6
Column: 41598_2021_81773_MOESM3_ESM.xlsx-b-Testis
Caption: To test the stability of SHAP values, we identified the top 10**3**  Supplementary Information 3

Genes (102): SELENOV, LHFPL3, HAPLN4, TFAP2B, ZBED2, BCAS1, LHX9, KLHL14, DUOX2, KLK12, NKX2-1, KLK6, MCHR1, IRX5, ASIC4, HPSE2, CHST9, DRD2, RPS4Y1, GLRA3, ERMN, TYRP1, CLDN8, TPSG1, FOXE1, ISL2, CXCL6, TP53AIP1, PAX8, MPPED1, OTOS, LIPG, NKX2-3, NR0B1, ASIC2, LRP2, CER1, PLEK2, TTC6, SLC26A7, KDM5D, SLC5A8, CIBAR2, ADAMTS19, ZNF804B, PAX1, DIO1, AQP8, SHH, CRYM, KRT83, DMRT1, GADL1, TPO, WNK4, C1orf87, RSPH6A, RAG2, FOXA2, WIF1, CTSE, HSD17B2, SULT4A1, CYP1A2, DNTT, ACY3, PLPPR1, CAMK2N2, CHRND, HNF4G, WDR72, C11orf87, KRT32, NEURL3, IYD, ATCAY, CST4, TG, PAX3, FRMD7, CWH43, GABRG2, TBX22, MNX1, GMNC, KCNJ16, GGTLC1, SLC26A4, SYT14, CNTN5, PHACTR3, LCNL1, MMD2, PROC, SOX2, CDH16, PROK1, SCGB2A1, MIOX, SIM1, TSHR, ADGRF1
Column: 41598_2021_81773_MOESM3_ESM.xlsx-b-Thyroid
Caption: To test the stability of SHAP values, we identified the top 10**3**  Supplementary Information 3

Genes (102): KDM5D, SHOX, HBD, ADGRD2, SCGB2A1, KCTD4, FAM9B, TLX1, KCNB2, OR2L13, HOXB13, POU3F4, EPHA8, OSTN, DPP6, SYT4, TRIM15, CFHR3, ITGA11, NR5A1, BEST2, ELAVL4, HTR2C, ZCCHC12, ELANE, PITX2, SCGN, ADAMTS19, CRABP1, KLHL34, NAA11, SMIM43, NETO1, ANKRD30B, HOXA6, PROK1, NLGN4Y, ALDH1A2, PAGE4, SLC22A7, AQP4, PGR, FFAR3, MAGED4B, TEX15, FGF20, RXFP2, USP9Y, ALLC, LEFTY2, PRSS57, DPYS, CAPN6, HOXD9, HTR3B, NPFFR2, HOXD11, SLC7A3, SIX3, SALL3, VIT, TBX5, RBFOX1, AGRP, EMX2, TDRD5, FOXL2NB, HOXD10, POU4F1, ESR1, RSPO2, MMP7, TFAP2B, TCF23, TMSB4Y, DSG1, BMP5, NEU4, EIF1AY, WT1, PRLR, HS3ST6, DRD5, UPP2, C14orf39, TRPA1, RPS4Y1, IRX1, PDIA2, GPRIN2, SERTM2, PRND, UNC13C, SYT10, ZFY, CNTN6, FRMD7, HOXB8, UNC5D, NGB, ALOX15, MFAP5
Column: 41598_2021_81773_MOESM3_ESM.xlsx-b-Uterus
Caption: To test the stability of SHAP values, we identified the top 10**3**  Supplementary Information 3

Paper: PMC7846764 (part 4 of 4)
